Paper: PMC5237802
Source: Rummagene, which extracts columns of genes from supplementary tables. Genes are given as human symbols even where the study used another organism, and not in the table's order.

Column: mmc5.docx-1-TSG
Caption: Supplementary Tables
Genes (23): TFAP2A, KLF4, PCDH8, CPNE7, PHOX2A, NKX2-8, PROX1, TBX5, CDX2, PEG3, DND1, NNAT, TNFRSF10B, PLAGL1, SLC39A4, WT1, BCL2L11, CDO1, NDN, CLDN23, MZB1, CTNNA2, MST1R
